Gene lists read by software from the paper's tables and supplementary files (Rummagene). Names were converted to human gene symbols, whatever the organism studied; row order is not kept.

Genes (9): CCL8, H2BC21, IFI44, KLK15, NINJ1, SWSAP1, TLR5, TRIM35, UBASH3B
Column: main.nxml--Gene_name
Caption: the treated and untreated low shedders 24h post-treatment found 13 differentially expressed (DE) genes (**Table 2**)  Genes differentially expressed between the treated and untreated ponies 24 h after pyrantel administrationUBASH3BCCL8ENSECAG00000020341IFI44SWSAP1NINJ1ENSECAG00000032959ENSECAG00000037799H2BC21KLK15TLR5TRIM35ILT11A

Paper: PMC9929684
